Paper: PMC10902564
Gene lists read by software from the paper's tables and supplementary files (Rummagene). Names were converted to human gene symbols, whatever the organism studied; row order is not kept.

Column: JCMM-28-e17878-s001.xlsx-Sheet1-GAPDH
Genes (16): CCL20, CCL4, COL1A2, CXCL1, CXCL10, CXCR1, GAPDH, ICAM1, IL1B, IL1RN, IL6, MMP3, MMP9, PTGS2, TIMP1, TLR2
